Gene lists read by software from the paper's tables and supplementary files (Rummagene). Names were converted to human gene symbols, whatever the organism studied; row order is not kept.

Genes (9): AHSG RPL10 OXT CTSD HBB RPS25 CA2 CYP17A1 PDXK
Column: srep27606.nxml--Unnamed_0
Caption: were measured. The RT-PCR results were consistent with those of the iTRAQ LC-MS/MS analysis (**Table 1**)  Transcriptional profiles of the significantly differentially expressed proteinsRPL10PDXKOXTLOC101117015HBBCYP17A1CTSDGAL-1CA2AHSG92Kd oestrus-associated oviduct glycoproteinRPS25keratin, type II microfibrillar, component 5

Paper: PMC4897777
